Paper: PMC11332907
Source: Rummagene, which extracts columns of genes from supplementary tables. Genes are given as human symbols even where the study used another organism, and not in the table's order.

Column: mmc2.xlsx-Si_vs_C_gene_DE_signi_addAnno-Gene_id
Genes (77): ABCC3 ACRBP APLN ARHGAP28 C17orf107 CALB1 CALCA CBLN1 CBLN4 CCDC17 CGA CHD5 CLDN10 CYBRD1 DDIAS DMGDH DPT DSG2 EDNRB EPHA8 FAM131B FAM20C FOXA3 FSTL3 GDF10 GDF15 GGT5 GLYATL2 GRB10 GUCD1 H2BC15 HGFAC IFI27 IGFN1 ITGA10 ITIH4 KRT80 KRTAP5-2 LATS2 MAFF MAGEC1 MAP2K6 MC1R MGST3 MNS1 MOV10L1 MRPL34 MYL3 NAA80 NEUROG2 NGFR NQO1 NRP1 OSCAR OSGIN1 PAPPA2 PCDHGA11 PCDHGA12 PRSS23 RAB27B RGS4 RGS8 RNF185 RYR3 SDSL SERTM1 SKA1 SLC39A1 SNX15 TAL1 TLR9 TM6SF1 TMEM250 TNXB TREX1 TRIM22 YTHDF3

Column: mmc2.xlsx-Si_vs_C_gene_DE_signi_addAnno-GeneName
Genes (77): ABCC3 ACRBP APLN ARHGAP28 C17orf107 CALB1 CALCA CBLN1 CBLN4 CCDC17 CGA CHD5 CLDN10 CYBRD1 DDIAS DMGDH DPT DSG2 EDNRB EPHA8 FAM131B FAM20C FOXA3 FSTL3 GDF10 GDF15 GGT5 GLYATL2 GRB10 GUCD1 H2BC15 HGFAC IFI27 IGFN1 ITGA10 ITIH4 KRT80 KRTAP5-2 LATS2 MAFF MAGEC1 MAP2K6 MC1R MGST3 MNS1 MOV10L1 MRPL34 MYL3 NEUROG2 NGFR NQO1 NRP1 OSCAR OSGIN1 PAPPA2 PCDHGA11 PCDHGA12 PRSS23 PRSS50 RAB27B RGS4 RGS8 RNF185 RYR3 SDSL SERTM1 SKA1 SLC39A1 SNX15 TAL1 TLR9 TM6SF1 TMEM250 TNXB TREX1 TRIM22 YTHDF3

Column: mmc2.xlsx-down-Gene_id
Genes (29): APLN ARHGAP28 CALB1 CBLN1 CBLN4 CLDN10 DDIAS DPT EDNRB EPHA8 GDF10 GGT5 GLYATL2 GUCD1 KRT80 MAP2K6 MGST3 MNS1 MRPL34 NAA80 NEUROG2 PAPPA2 RAB27B RGS4 RGS8 SERTM1 SKA1 TMEM250 YTHDF3

Column: mmc2.xlsx-down-GeneName
Genes (28): APLN ARHGAP28 CALB1 CBLN1 CBLN4 CLDN10 DDIAS DPT EDNRB EPHA8 GDF10 GGT5 GLYATL2 GUCD1 KRT80 MAP2K6 MGST3 MNS1 MRPL34 NEUROG2 PAPPA2 RAB27B RGS4 RGS8 SERTM1 SKA1 TMEM250 YTHDF3

Column: mmc2.xlsx-up-Gene_id
Genes (48): ABCC3 ACRBP C17orf107 CALCA CCDC17 CGA CHD5 CYBRD1 DMGDH DSG2 FAM131B FAM20C FOXA3 FSTL3 GDF15 GRB10 H2BC15 HGFAC IFI27 IGFN1 ITGA10 ITIH4 KRTAP5-2 LATS2 MAFF MAGEC1 MC1R MOV10L1 MYL3 NGFR NQO1 NRP1 OSCAR OSGIN1 PCDHGA11 PCDHGA12 PRSS23 RNF185 RYR3 SDSL SLC39A1 SNX15 TAL1 TLR9 TM6SF1 TNXB TREX1 TRIM22

Column: mmc2.xlsx-up-GeneName
Genes (49): ABCC3 ACRBP C17orf107 CALCA CCDC17 CGA CHD5 CYBRD1 DMGDH DSG2 FAM131B FAM20C FOXA3 FSTL3 GDF15 GRB10 H2BC15 HGFAC IFI27 IGFN1 ITGA10 ITIH4 KRTAP5-2 LATS2 MAFF MAGEC1 MC1R MOV10L1 MYL3 NGFR NQO1 NRP1 OSCAR OSGIN1 PCDHGA11 PCDHGA12 PRSS23 PRSS50 RNF185 RYR3 SDSL SLC39A1 SNX15 TAL1 TLR9 TM6SF1 TNXB TREX1 TRIM22

Column: mmc2.xlsx-DEGs_heat_map_data-Unnamed_0
Genes (77): ABCC3 ACRBP APLN ARHGAP28 C17orf107 CALB1 CALCA CBLN1 CBLN4 CCDC17 CGA CHD5 CLDN10 CYBRD1 DDIAS DMGDH DPT DSG2 EDNRB EPHA8 FAM131B FAM20C FOXA3 FSTL3 GDF10 GDF15 GGT5 GLYATL2 GRB10 GUCD1 H2BC15 HGFAC IFI27 IGFN1 ITGA10 ITIH4 KRT80 KRTAP5-2 LATS2 MAFF MAGEC1 MAP2K6 MC1R MGST3 MNS1 MOV10L1 MRPL34 MYL3 NEUROG2 NGFR NQO1 NRP1 OSCAR OSGIN1 PAPPA2 PCDHGA11 PCDHGA12 PRSS23 PRSS50 RAB27B RGS4 RGS8 RNF185 RYR3 SDSL SERTM1 SKA1 SLC39A14 SNX15 TAL1 TLR9 TM6SF1 TMEM250 TNXB TREX1 TRIM22 YTHDF3
